Gene lists read by software from the paper's tables and supplementary files (Rummagene). Names were converted to human gene symbols, whatever the organism studied; row order is not kept.

Genes (119): ABCA13, ABL1, ACTG1, AFF3, ALK, ANKRD30A, ARAF, ARHGAP29, ASXL2, ATM, AURKB, BCL11A, BCOR, BIRC2, BTLA, CACNA1D, CBR1, CD33, CDC73, CDKN2B, CHD3, CKS1B, CNTN5, CPS1, CSMD1, CTCF, CYBA, CYP3A5, DLC1, DNMT3A, DPYD, EIF2AK3, ELN, EMSY, EPHA5, EPPK1, ERRFI1, ETV6, EWSR1, FANCD2, FAP, FGF23, FGFR1, FMR1, FOXA1, FXR1, GKN2, GNAS, GPC3, H1-2, H2BC11, H3-3A, HOXA13, HSPA8, IDH1, IGSF10, IMPG1, ITK, JAK1, KDM3B, KRAS, LAMA2, LRP5, MAGOH, MDM2, MEF2C, MMP2, MSH2, MSH3, MTHFR, MUTYH, MYO3A, NCOR2, NF2, NLRC3, NSD3, NTM, NTRK1, OPCML, PABPC1, PAX7, PDE4DIP, PDK1, PIK3R3, PLK1, PMS2, POLD1, PPP1R17, PRKCB, PTGS1, PTPRK, RAD50, RANBP2, RET, RHOH, RPL22, RUNX1, SBDS, SETDB1, SI, SLIT1, SLX4, SOD2, SRC, SRD5A2, SUCLG1, TAF1L, TCF4, TGFBR1, TGFBR2, TLR4, TMPRSS2, TPR, TSC2, TSHZ2, TYR, USP6, XPC, ZIC3
Column: TCA-15-797-s001.xlsx-Table_S1-Unnamed_1

Genes (118): ABCB1, ABL2, ACTG2, ADGRA2, AFF4, AGO3, ANKRD30B, ARHGAP35, ARID1A, ATIC, AXIN1, BCL11B, BCL2L11, BIRC3, BLM, BRCA1, BUB1, CACNA1E, CASP8, CBR3, CD5L, CDH1, CDKN2C, CHD4, CLCC1, CNTNAP1, COL26A1, CREB3L1, CSMD3, CTNNA1, CYP19A1, DCC, DMD, DRGX, EGFR, EPHB2, EPS15, ESR1, EZR, FANCG, FASLG, FGF3, FGFR2, FN1, FOXL2, FYN, GLB1L3, GRIN2A, H1-3, H2BC12, H3-5, HOXA3, HSPD1, IDH2, IKBKE, ING1, ITSN1, JAK2, KEL, KMT2C, LCP1, LRP1B, LRP6, MAML2, MDM4, MGA, MMP11, MSH6, MTRR, MYC, NAP1L1, NCSTN, NOD1, NOTCH1, NTRK2, NTRK3, OR11G2, PABPC3, PBX1, PDGFB, PHF6, PIP5K1A, PLXNA1, POLE, PPARG, PPP2R1A, PRKCI, PTGS2, PTPRO, RAD51, RASA1, RHEB, RHOT1, RPTOR, SCUBE2, SDHA, SF1, SIN3A, SLIT2, SMAD2, SOS1, SRGAP1, STAG2, SUCLG2, TAL1, TCL1A, TGFBR3, TLX3, TMEM127, TPM3, TRAF5, TSHZ3, TYRP1, USP8, VEGFA, WIPF1, XRCC1, ZNF217
Column: TCA-15-797-s001.xlsx-Table_S1-Unnamed_2

Genes (116): ABCC1, ACVR1B, ACVR2A, AHNAK, ANKRD36B, ARID1B, ARID4B, ATP12A, AXIN2, BCL2A1, BMPR1A, BMPR2, BRAF, BRCA2, CADM2, CBFB, CDA, CDK12, CEBPA, CHD6, CLDN18, CNTNAP5, CSNK1A1, CTNNB1, CYP1B1, DDX3X, DNAH6, DTX1, EIF3A, ELAC2, EPC1, EPHB6, ERBIN, EXT1, F8, FANCM, FAT3, FGF4, FGFR1, FGFR3, FNDC4, FOXP1, FZD1, GLI1, GPX1, H1-4, H2BC17, HCLS1, HDAC1, HOXA9, HSPH1, IFNG, IKZF1, INHBA, JAK3, JARID2, KIF5B, KNSTRN, LEF1, LRRC7, LRTM3, MAML3, MAP2K1, MED12, MIB1, MN1, MPL, MUC5B, MYCL, NAV3, NDRG1, NOS3, NOTCH2, NUMA1, OR2T4, PAG1, PALB2, PC, PDILT, PIK3CA, PKD1L2, PLXNB2, POT1, PPP6C, PRKDC, PTK2, PTPRT, RAD51B, RAF1, RASGRP1, RHOA, RIT1, RSPO2, SDHAF2, SEC31A, SF3A1, SLC16A1, SMAD3, SMAD4, SOX10, SRGAP3, STAT3, SULT1A1, TBL1XR1, TCP11, TGM2, TMEM132D, TMPRSS2, TRERF1, TTF1, U2AF1, VDAC2, VHL, WNK1, YBX1, ZNF384
Column: TCA-15-797-s001.xlsx-Table_S1-Unnamed_3

Genes (119): ABCC11, ACVRL1, AKAP9, AKT1, APEX1, ARID2, ARNT, ATP11B, AXL, BCL2L11, BNC2, BRAF, BRCA1, CAMTA1, CBL, CCNA1, CDH11, CDK4, CHD8, CHEK1, CILK1, CLP1, COL1A1, CRLF2, CSNK1G3, CUL3, CYP1A1, DDX5, DNAJC11, DUSP22, EIF4G3, EME2, EPHA1, ERBB2, ERCC2, EXT2, FAM131B, FAS, FAT4, FGF6, FGFR2, FGFR4, FOXA2, FUBP1, G3BP1, GLI2, GRB7, H2AC6, H3C2, HCN1, HDAC4, HOXC13, IFNGR1, IKZF2, INPP4A, KALRN, KDM5A, KLB, LGALS8, LRRK2, MAP2K2, MAP3K13, MEN1, MIOS, MLH1, MNDA, MRE11, MYB, MYCN, NBPF1, NCOA4, NEB, NOTCH3, NQO1, NUP107, NUTM1, OR4A15, PAK1, PAX5, PCDH18, PER1, PIK3CB, PKHD1, PMS1, POLQ, PPM1D, PRAM1, PRRX1, PTPN13, PTPRU, RAD51C, RBL1, RET, RICTOR, RNF213, RSPO3, SDHB, SEMA3A, SF3A3, SLC1A2, SMARCA4, SMC1A, SOX17, SRSF2, STK11, SUZ12, TBX15, TEC, THBS1, TNFAIP3, TNN, TRIM24, TTL, UBE2D2, VEZF1, WNT5A, WT1, YY1AP1, ZNF521
Column: TCA-15-797-s001.xlsx-Table_S1-Unnamed_4

Genes (119): ABCC2, ADAM29, AKT2, ALB, APOBEC3B, ASCL4, ASXL1, ATP1A1, B2M, BCL3, BPTF, BRCA1, BRD4, C1QA, CAPN7, CCNB3, CCND1, CDH18, CDK6, CHD9, CHEK2, CLSPN, COL2A1, CRNKL1, CSNK2A1, CYLD, CYP2A13, DEK, DNM2, DYSF, ELF1, EP300, EPHA4, ERBB3, ESR2, EZH2, FAM135B, FAT1, FCGR1A, FGFR3, FH, FKBP5, FOXO3, G3BP2, GAB2, GLI3, GRM3, H2AC11, H4C9, HDAC9, HGF, HOXD11, IFITM1, IGF1R, IKZF3, INPP5D, KAT6A, KDM5C, KLF4, LIFR, LYN, MAP2K4, MAPK3, MET, MKI67, MLH3, MNX1, MS4A1, MYBL2, MYD88, NCAM2, NFATC4, NOTCH2, NOTCH4, NR1I2, NUP210, OR4C6, PAK3, PBRM1, PCLO, PGR, PIK3CG, PLAC8, PMS2, POLR2B, PRDM1, PRKAR1A, PRX, PTPN2, RAB35, RAD51D, RECQL4, RINT1, ROBO1, ROS1, RUNX1T1, SDHC, SEMA3E, SF3B1, SLC22A16, SMARCB1, SMC1B, SPEN, SRSF7, SUFU, SVEP1, TBX22, TENM3, THBS2, TNPO1, TOP1, TRIM58, TUBA3C, UBR5, VIM, WSCD2, XPO1, ZBTB16, ZNF638
Column: TCA-15-797-s001.xlsx-Table_S1-Unnamed_5

Genes (116): ABCG2, ADAMTS5, ADGRL2, AKT3, AMER1, AMOT, ARAP3, ASH1L, ATM, ATP2B3, BAP1, BCL9, BRCA2, BRD2, C1S, CARD11, CCND2, CCT3, CD74, CDH23, CDK8, CHFR, CIC, CLTC, COL5A1, CRTC1, CTLA4, CYP2C19, DAXX, DHX35, DNMT1, EBF1, ELF3, ELOC, EPAS1, EPHA7, ERBB4, ETS1, FAT2, FCGR2B, FLCN, FLG, FOXQ1, GABRA6, GALNT12, GMPS, GSK3B, H2AC16, HECW1, HLF, HNF1A, HOXD13, IFITM3, IL1RAPL1, IL7R, INPPL1, KAT6B, KDM6A, KIF5B, KLHL6, LZTS1, MAP3K1, MCC, MITF, MPO, MRTFA, MSH2, MYH10, NBN, NCF2, NFE2L2, NPM1, NR2F2, NTRK1, NUP98, OR5L2, PCK1, PCSK6, PHF1, PIK3R1, PLAG1, POM121, PRDM16, PRKN, PSG2, PTCH1, PTPRB, RAC1, RAF1, REL, RNASEL, ROBO2, RSPO2, RUNX2, SDHD, SEMA6A, SFPQ, SLC67A1, SMARCE1, SMURF2, SPOP, SSX1, SYK, SYNCRIP, TERT, THRAP3, TOP2A, TOP2B, TRIO, TUBB3, UGT1A1, WASF3, WWOX, XRCC2, ZC3H11A, ZNF750
Column: TCA-15-797-s001.xlsx-Table_S1-Unnamed_6

Genes (116): ABRAXAS1, ACACA, ADCY1, ALK, ANGPT1, ARFGEF1, ASMTL, ATR, BARD1, BAZ2B, BCLAF1, BRD3, BRD4, C3orf70, CASP1, CCND3, CCT5, CDK13, CDKN1A, CHI3L1, CNOT3, COL5A2, CREBBP, CRYBG3, CTNNA2, CYP2C8, DDR1, DHX9, DOCK2, ECT2L, EGFR, ELF4, EPCAM, EPHB1, ERCC1, ETV1, FBXW7, FCRL4, FLI1, FLT1, FRG1, GATA2, GATA3, GNA12, GSTM5, H2AC17, HERC2, HMCN1, HOXB13, HSD3B1, IGF2, IL21R, INPP4B, IRF4, KCNJ5, KDR, KIT, KLK1, LPP, MACF1, MAPK1, MCM3, MLH1, MSH3, MSH4, MYH11, NCF4, NCOR1, NFE2L3, NR4A2, NRAS, NTRK2, NUTM2A, OBSCN, OR6F1, PARP1, PCSK7, PDCD1LG2, PIK3C2A, PIK3R2, PLCB1, POM121L12, PREX2, PSIP1, PTCH2, PTPRD, RAC2, RARA, RELN, RNF43, ROBO3, RXRA, SERP2, SERPINB3, SGCZ, SLC22A2, SLC34A2, SMO, SNCAIP, SPRR3, STAG1, SYNE1, TBX3, TCERG1, TFDP1, TJP1, TP53, TP53BP1, TRPC5, TUSC3, UMPS, WDR90, WWP1, XRCC3, ZFP36L1, ZNF804B
Column: TCA-15-797-s001.xlsx-Table_S1-Unnamed_7

Genes (116): ACIN1, AFF1, ANK3, APC, ARFGEF2, ASPM, ATRX, BBS9, BCL2, BCORL1, BRIP1, BRSK1, CASQ2, CCNE1, CCT6B, CDKN1B, CHD1, CHN1, CNOT4, COL5A3, CRKL, CSF1, CTNND1, CYP2D6, DDR2, DIAPH1, DOCK7, EEF1A1, ELL, EML4, EPHA2, EPHB4, ERCC3, ETV5, FANCA, FCGR2A, FGF10, FLNC, FLT3, FRMPD4, GFRAL, GNA11, GNA13, GSTP1, HEY1, HNRNPDL, HRAS, HSD3B2, IGF2R, IL6, IRF2, IRF6, KCNQ2, KEAP1, KRTAP5-5, LRP2, LSMEM1, MAD1L1, MAML2, MAX, MDH2, MLH3, MLLT3, MSH6, MSN, MYH14, NCK1, NDUFA13, NIN, NRP2, NSD1, NTRK3, OGDH, P2RY8, PASK, PDCD1, PDGFRA, PIK3C2B, PLCG1, PMS1, POTEG, PRF1, PSMB1, PTEN, PTPRF, RAD21, RB1, RFC1, ROCK1, ROS1, RYR1, SERPINA7, SERPINB4, SH3PXD2A, SLC22A3, SNTG1, SOX2, SPSB4, STAT1, TAF1, TCF12, TCF7L2, TENT5C, TERT, TFDP2, TLE1, TP63, TP73, TRRAP, TXNIP, UPF3B, WDTC1, WWP2, ZFHX3, ZFP36L2, ZNF814
Column: TCA-15-797-s001.xlsx-Table_S1-Unnamed_8

Genes (114): ACTB, AFF2, ANKRD27, AR, ARHGAP26, ASTN1, AURKA, BCAS1, BCL2L1, BCR, BRINP3, BRWD1, BTK, C8orf34, CBLB, CD22, CD274, CDKN2A, CHD1L, CIITA, CNTN1, COPS2, CSF1R, CSF3R, CUX1, CYP3A4, DICER1, DIS3L2, DOT1L, EGR3, ELMO1, EPHA3, EPOR, ERG, ETV6, FANCC, FCGR3A, FGF14, FLT4, FMN2, FUS, GIGYF1, GNAQ, GNG2, GUSB, H2BC5, HIP1, HOXA11, HSP90AA1, HSP90AB1, IGLL5, IL6ST, IRS2, ITGB3, KDM2B, KIT, KMT2A, L3MBTL1, LRP4, MAGI2, MCL1, MECOM, MET, MLLT6, MSR1, MTOR, MYH9, NCOA2, NF1, NKX3-1, NRXN1, NSD2, NTHL1, OMD, P4HB, PAX3, PDCD11, PDGFRA, PDGFRB, PIK3C2G, PLCG2, PMS2, POU2AF1, PRKAA1, PSMB5, PTPN11, PTPRJ, RAD54B, RBM10, RGS3, RPGR, RPS6KB1, RYR2, SETBP1, SETD2, SHH, SLCO1B3, SNX29, SOX9, SPTA1, STAT5A, TAF15, TCF3, TET2, TFE3, TLL2, TPM3, TSC1, TSHR, TYMS, USH2A, XBP1, ZFPM2, ZMAT3
Column: TCA-15-797-s001.xlsx-Table_S1-Unnamed_9

Genes (37): ABL2, ALK, ARID1A, ARID1B, AXIN1, BAP1, BRIP1, CASP8, CDK8, CDKN2A, CSMD3, DICER1, ERBB4, FANCC, FLT3, GNA11, HNF1A, IKBKE, JAK3, LRP1B, MEN1, MTOR, NOTCH1, NUP93, PDCD1, PDGFRA, PMS2, POLD1, PTPRD, RET, RPTOR, SLITRK2, SMARCB1, STAT1, TGFBR2, TSC1, WSCD1
Column: TCA-15-797-s001.xlsx-Table_S2-Unnamed_1

Genes (36): ACIN1, ARID2, BARD1, BCL2L11, CBFB, CDKN1A, CTCF, DNAH3, EGFR, EPCAM, ERCC2, FANCD2, FLT4, GNAQ, HOXA13, IKZF1, KDM5A, MAP2K1, MGA, MYC, NOTCH2, OR11G2, PALB2, PDGFRA, PLEKHS1, POLE, PTEN, PTPRT, RHOA, RUNX1, SOX17, SOX9, STAT3, TMEM127, TSC2, WT1
Column: TCA-15-797-s001.xlsx-Table_S2-Unnamed_2

Genes (36): ACVR1B, ASXL1, BCL2L11, CBL, CD74, CDH1, CDK6, CDKN1B, CTNNB1, DOT1L, ERG, FAT1, FGFR2, FOXA1, GNAS, HOXD13, IL6ST, KDM5C, MAP2K2, MITF, MSH2, MYCL, NOTCH3, OR1L1, PDGFRB, POT1, RAB35, RICTOR, SDHC, SMAD4, SOX2, TAF1L, TERT, TMEM132D, TSHR, XPO1
Column: TCA-15-797-s001.xlsx-Table_S2-Unnamed_3

Genes (35): ADGRG4, AKT1, ASXL2, BCOR, CCND1, CCND3, CEBPA, CUL3, EGFR, EML4, ERRFI1, FAT2, FOXL2, HRAS, IL7R, KDM6A, MAP2K4, MLH3, MSH6, MYCN, NOTCH4, OR5L2, PDK1, PIK3CG, PPM1D, RAC1, RNASEL, SEMA3A, SPEN, STK11, TCF3, TMPRSS2, TP53, TSNARE1, XRCC3
Column: TCA-15-797-s001.xlsx-Table_S2-Unnamed_4

Genes (35): AKT2, ATM, ATR, BLM, CCNE1, CEP55, CXCR4, EP300, ESR1, EZR, FAT3, FOXP1, GRIN2A, HSP90AA1, INPP4B, KDR, KEAP1, KMT2A, MAP3K1, MET, MLH1, MYD88, NF1, NPM1, PABPC1, PEX11A, PPP2R1A, RAD21, RNF10, SERPINB5, SPOP, TCF7L2, TNFAIP3, TSPAN3, ZFHX3
Column: TCA-15-797-s001.xlsx-Table_S2-Unnamed_5

Genes (33): AKT3, ATRX, BRAF, CD74, CIC, CYP24A1, EPHA3, ETV6, FGFR3, FUBP1, H3-3A, ICOS, IRF2, KIF5B, KRAS, MAPK1, NAV3, NRAS, PAK5, PIK3CA, PIK3CB, PRDM1, RAD50, RAD51D, RNF43, SETD2, SMARCA4, SMO, SPTA1, TERT, TOP2A, U2AF1, ZNF831
Column: TCA-15-797-s001.xlsx-Table_S2-Unnamed_6

Genes (34): ALB, AURKA, BRD4, CDC73, CDK4, CNTN1, CYP4A11, EPHA5, EPHA7, ERBB2, EXT2, FGFR1, FGFR4, GATA1, HDAC9, IDH1, IRF4, KIT, KMT2C, MAX, NBN, NSD1, PARP1, PIK3R1, PREX2, RAF1, ROBO3, ROS1, SF1, SRGAP1, TET1, TP63, USP8, ZNF536
Column: TCA-15-797-s001.xlsx-Table_S2-Unnamed_7

Genes (34): ALK, AXIN2, BRCA1, BRCA2, BTK, CDH11, CREBBP, CRKL, DAXX, EPHB1, EZH2, FAM135B, FBXW7, FH, GATA3, HGF, IDH2, IRS2, KLF4, MDM2, MLLT3, NCOR1, NTRK1, PAX5, PIK3R2, PSMB5, RARA, RET, ROCK1, SF3B1, SRSF2, TET2, TP73, USPL1
Column: TCA-15-797-s001.xlsx-Table_S2-Unnamed_8

Genes (34): ANK2, AXL, CD274, CDH10, CDK12, CHEK2, CSF1R, DDR1, EMSY, EPHB2, EZR, FLCN, GLI1, H1-2, IFNG, JAK1, KIF2B, KNG1, MDM4, MET, MPL, NF2, NTRK2, PBRM1, PKD1L1, PTCH1, RASA1, RB1, ROS1, SFXN4, SRY, TFE3, TPR, VHL
Column: TCA-15-797-s001.xlsx-Table_S2-Unnamed_9

Genes (34): AMER1, APC, AR, ARAF, B2M, CARD11, CDK13, CSF3R, DDR2, ERBB3, FLT1, GLI3, H3C2, IGF1R, JAK2, LIPT1, MED12, MRE11, NFE2L2, NPAP1, NSD3, NTRK1, NTRK3, PCDH18, PDCD1LG2, PMS1, PTPN11, RAD51C, RBM10, RPS6KB1, SMAD2, STAG2, TGFBR1, TRAF7
Column: TCA-15-797-s001.xlsx-Table_S2-Unnamed_10

Paper: PMC10995713
